Paper: PMC9925752 (part 3 of 3)
Gene lists read by software from the paper's tables and supplementary files (Rummagene). Names were converted to human gene symbols, whatever the organism studied; row order is not kept.

Column: 41598_2023_29101_MOESM5_ESM.xlsx-D-S-Unnamed_1
Caption: with depression, suicide without depression and depression without suicide, respectively (Fig. 1B; Supplementary Table **5**)  Supplementary Table 5
Genes (1593): CFAP299, LPAR6, RFNG, CELF1, TMEM218, TMEM121, PCSK5, ANAPC10, KCNJ4, NT5M, DIAPH2, TCOF1, EID3, PLAGL1, PLEKHG4, RBM10, KCNJ11, IRF2BP2, SLC22A25, FLYWCH1, PTK2B, PEDS1, CCR9, KIAA1614, AIMP1, ACTB, C2CD2, TMC5, ARHGEF11, PIP5K1C, MAP3K11, FAAP100, SPG21, ABCA10, RAB3IP, RFX3, DISP1, DMRT2, NOXA1, CEP83, CTDSPL, ANKRD13B, TIGD1, MARCHF2, GABRB1, CA14, ABHD16A, RNF44, BAG5, SLC22A24, TUBA8, GSK3A, LMTK1, DBNDD2, SPIRE2, NDOR1, SMPD1, ZNF75D, NAGPA, SFRP4, ITGA3, LZTS2, IL12RB2, TRAF3IP3, CDK19, NARF, CORO7, NOC4L, PDE12, TMEM229B, SPCS1, DNASE1L2, PDE10A, BCAS1, CNPY2, INTS15, WFDC1, TPPP, MYPOP, NELFB, PLB1, BRCA1, SMARCA4, ROPN1B, NUCB2, TSEN54, EEF1D, DLX6, TFE3, COQ8A, KIAA1549, ADORA1, SEMA7A, POLRMT, GAPT, DHX38, FRS3, CTTN, MTMR14, PFKL, CTNNBIP1, LDAF1, AGAP2, SVIP, FLACC1, KDM4B, NOL7, EPB41L2, ZNF460, HEBP1, TMLHE, ARFGAP1, NISCH, TPRN, SMIM7, ZNF282, KCNH2, DHX37, AP1S3, ALKBH6, FASN, CDIP1, POLQ, PWWP2B, CDC42BPB, ASZ1, POMGNT1, SLC25A22, SPIDR, SLC48A1, SULT1C2, WDR44, B3GNT5, SIL1, DDAH1, LGI3, SLITRK2, WDR13, CARD16, COG3, TRMU, FAM222A, LYPD5, SLC9C1, PANX2, ZBTB4, INCENP, CDH11, AKAP13, KCNV2, DGKZ, GLB1, ZNF585A, MAP7D1, ILDR2, ARHGEF33, ZFP41, GPAA1, ENTPD1, EVI2A, ERO1B, NR1I3, TOP1, ARL10, GPX3, CCNE2, ZDHHC20, BRI3, GPHN, CFL2, CDCA4, DLST, FAM43A, ANKRD40, ROPN1, FASTK, SMIM5, CCNO, PPFIA4, TOLLIP, ANGPT4, COASY, CLPTM1, TMTC4, ZNF598, MAN2A2, WWP2, PTPN2, CIP2A, ERLIN1, NDUFS7, RIC1, LRRIQ1, DYRK1B, FBXO31, RPRML, ZNF613, EPHA8, SGK2, TTLL12, RAB1B, HDAC4, U2AF1L4, GRK6, DHX16, KIF1C, MCM2, RUNX1T1, JMJD7-PLA2G4B, RER1, REPIN1, WBP2, OR10A4, SLC35E3, PDGFA, USP17L3, AP1B1, SLC12A5, CCR10, HIBCH, P2RY11, LYSMD3, FKRP, HAUS1, SHOC1, REEP2, CYBC1, PGM2, EML4, SLC5A12, HNRNPA1L3, FRAT1, RSU1, GGN, ADCY2, VWA7, SLC39A13, RING1, PCDHA2, SNPH, GPR157, SEMA6B, RHOT2, TCEA2, MAN2C1, SLC25A39, CHPF, SGCD, AP5B1, C2orf66, RFXAP, HTR2B, ENTPD7, GCHFR, CPLX1, SYT3, MAP1S, FBXL4, PEX16, ZDHHC14, BTNL2, COL6A1, RPS15, NRSN2, PNKD, PCBP4, BAIAP2L2, TK2, ABCA2, LAMP2, TNR, MAL, VPS9D1, ZNF521, PLPP2, ARHGAP39, CHRD, MBD5, KIF22, C11orf68, MIGA2, DAZAP2, SPTLC2, ARMC5, POU4F1, AIDA, UBXN2A, YPEL1, PLPPR2, CALHM3, MPP4, REEP3, PLLP, ZNF804B, PDE5A, PRRG2, ZNF605, DDIT3, KCNMB2, DGCR2, NTM, KIAA2013, ZNF512B, SPSB4, FBXW10B, SEPTIN9, SLC22A10, CCDC141, IQCE, COLQ, IGSF1, TBC1D16, NLRC4, MSRA, PDGFC, FAM20C, ITFG2, R3HDM1, OR7A5, SPATA31A6, LARP1B, GCSAM, FAM43B, SENP3, REM2, PLCL1, OR2H2, CHST11, NUDT19, NAA80, JAM2, ACHE, E2F3, JRK, CPPED1, UBIAD1, SEPTIN8, ERC1, TIMP2, DTX3, U2AF1, ZNF629, CCDC144A, INTS1, SFTPD, FABP7, C21orf91, COL9A3, STX1B, PLGLB2, PHOSPHO1, ELFN2, OR13C9, TSG101, SYMPK, TBC1D25, CTU1, RFC2, FBXO46, HORMAD1, TTYH2, MANSC1, COXFA4L2, BBS5, ARSI, VAMP2, TDRP, SKIC8, PLP1, ZNF696, SREBF2, POLG, WDR27, CIAO3, BRSK1, CHPF2, FYB2, ATP13A5, SOHLH2, ING5, MTA1, INSM1, ADGRL1, DPYS, HLA-DMB, DPYSL3, L3HYPDH, SPTBN4, ARHGEF4, GAS2L1, SAMD3, MADCAM1, NEK10, RPS28, RAB25, MIB2, FUBP1, WWC1, SCN1B, ZBTB43, AIG1, GNAT1, CDKN1B, ABHD17B, ZDHHC8, ASB1, FRMD4A, TOM1L2, REX1BD, ZBTB7B, CALY, UPF1, RYR3, TRIM67, TIPE2, RNH1, REDIC1, USF2, AK1, GPR150, LDLRAP1, AP2A1, TNFRSF25, GCLM, NYAP2, MNAT1, RNF169, IGFBP3, UBE2M, SLC45A1, MBP, TBC1D10B, DMKN, SYNJ2, SOX15, CYGB, ASTN1, NCDN, SLIT3, CD9, HCFC1, ALAD, DNAH17, INPP5E, KLRC4, IL7, SCAF1, PRSS37, ADAP1, TAS2R50, CTTNBP2NL, PTPN5, PABPC1, PRR18, SLC15A2, SMIM2, APC2, THEM6, TMCO6, ASB13, ZNF112, THAP7, TAGAP, TCEAL3, SLC35E4, RPL28, ARFRP1, NECTIN1, MXRA7, PPAN, ITK, MBOAT7, SELENOV, ENTPD8, GALNS, PAQR4, RNF166, ZNF48, GNB1L, SLC25A23, MCF2L, GRIK2, PLD5, ABCA8, PAIP2B, TMEM63C, CATSPER2, ERMN, USP17L8, FAAH2, HEXD, SLC2A1, ELL, NXPE2, ABCA3, CACTIN, CHST9, GAL3ST1, SLC26A7, FAM111B, HMGXB3, ATP2C2, MAPK3, FADS6, P2RX6, CASC3, PICK1, HNRNPA1, MAST1, TRAPPC2, GRWD1, B4GALNT4, CSTF2, LYNX1, ZNF324B, RIN1, FADD, DTNBP1, UBA1, CDK9, MRPS17, PHLDB1, JMJD4, LINS1, ENOX2, QSOX2, DPP9, REEP4, NTRK3, CERS2, GMDS, UCK1, EPHB6, TDRD5, C1orf159, LHFPL4, CAPN14, RABL6, CDC42SE1, CSNK1E, POU6F1, GOLGA7, TBL2, MAP4, DENND1B, MFSD12, ADD1, CAPRIN2, SNX15, NAF1, CMTM5, ZNF777, OTUD3, NGEF, GABRA2, COX7A1, CYB5R5, TAFA5, ZNF709, SMG1, DUS1L, NSMCE4A, NCLN, BTBD17, KLF8, RANBP3, PIM3, PTPRN2, RNF125, ARHGEF17, TP53RK, TMEM120B, ATG4B, ATAD3A, NSD3, WIF1, BHLHE40, CBX7, HDAC11, FAM149A, CFAP44, VASN, ZC2HC1A, CRTC1, RRP1, PTPRA, MED16, FXYD6, VPS26C, MAP2K2, BRWD3, GHDC, CPSF1, RUBCNL, PPIL2, DEGS2, CAMSAP3, PDE4DIP, CELSR3, CYP20A1, TBC1D24, CFAP251, PURG, UBE2O, IRF2BP1, MCUB, TRH, DTYMK, AFF2, BHMT, SNAPC4, HADH, NR5A2, CEACAM21, DMTN, HS6ST1, SLC9A3, CHADL, FA2H, ABHD14A, MTG2, TRIM65, TEX10, SEMA4A, ZGPAT, AQP11, BATF3, CD226, S1PR5, KCNAB2, GPHRA, TOM1, RUSC1, PTH1R, APEX1, PPM1F, SLC75A1, MAP3K10, NRXN3, RHBDL3, LRFN1, ANKHD1-EIF4EBP3, USP20, SLC25A45, CELF2, MGAT4C, RAB30, CLIP2, FIZ1, CHAF1A, MRPL38, MEN1, MAF1, LZTR1, KHDC1, PITPNM1, ZNF853, SBF1, AGPAT1, SLC12A2, FAIM2, HNRNPD, DNASE1L1, MAP4K2, EGLN2, RNF31, OPALIN, OCEL1, TNK2, KRABD3, NAGLU, LARP6, WDR90, LYPD6B, IFIT1B, HBM, PPFIA3, SEPTIN4, QPCTL, MAPK8IP3, COG8, ZCCHC24, NYAP1, PCDH15, IQCJ, MYO15A, FBXO27, FRAS1, DGKQ, HRH3, JAG2, ADAMTS19, GRHPR, PNPLA6, LRFN3, HGD, KCNN1, CENPF, SPTB, C4orf46, LRRC7, RBFOX3, KDM4C, NHERF2, GNA11, PRKG1, FAM163B, KCNA5, SLC26A11, DNAJB12, PIGQ, ANGPTL3, RECQL5, BRF1, LACC1, DBNL, CAMKK1, OVCH1, LPL, INTS5, DCX, MEGF8, MBD1, LY96, XRCC1, DEPTOR, TENM1, SBF2, BMP4, WDTC1, PEX6, VTI1A, LHPP, NT5E, MAPK8IP1, GMEB2, TMEM201, MGRN1, PSD, SYT2, GJB1, SLC37A4, PNMA8B, GJC3, DMD, BOK, SFR1, WNT3, TNS2, KIAA0753, UNK, GIPC1, NPTX1, LDB1, UBE2J2, MACROD1, PTOV1, NCAPH2, TIMM29, TLE2, ALDH1L2, HID1, TECPR1, CLASRP, FAM20A, KCNJ5, RRAS2, CHGA, PLGRKT, KLK6, PEX14, EEF1A2, SNX6, POF1B, RNF224, SKIC2, ELOVL6, CERCAM, RAB3D, MOB1B, SIPA1L1, ZBTB7A, SH3GL1, GPSM1, RTL8B, SLC16A1, ZFPM1, DCLK2, ARHGEF18, TMEM235, DXO, KIF2B, TMEM54, CDHR5, C1orf162, TRIM75, GPR171, MAGOH, IRS1, MIER2, NFYB, PPP3R2, CCDC177, ENDOD1, MUC15, MTERF4, CAPS, FOXO4, RBM42, TNIP1, PHLDA3, CDT1, SOX8, XAB2, ZNF653, BANK1, PLPP7, TMPRSS7, CSMD1, PPP1R12C, UBN1, FAM177A1, IFNAR2-IL10RB, RMND5B, MPV17, RNF227, MGAT3, SLC35E1, ZNF579, PARS2, DUS3L, TMEM125, RPS6KL1, KCNMA1, DDX51, RNF126, CDC42EP1, AMOTL2, SGTA, BCL2L1, ARHGAP18, ANKRD55, ZNF500, ALDH16A1, ADCY9, TAS2R30, ZNF799, ANGEL1, AFMID, FOXK1, LRRFIP1, AADAT, ZFTRAF1, RECK, UNC5A, OR2T27, SLC27A4, IFT27, PARP11, PIGZ, SETBP1, CSK, FUT9, CAPN5, FKBP8, PDE7A, BIN1, GPR137, MPHOSPH6, CLCN7, ANKRD65, ZNF280C, CPSF4, R3HDM2, SAMD1, LYVE1, GNAI1, METTL16, ARSF, VAC14, PLXNB3, PIK3CD, GYPA, TPM4, SAP18, DAAM1, FANCB, ARL2, RAVER2, TMEM132E, RNF208, OR10A5, H2AZ2, EHMT2, PRKAR1B, RALY, IP6K1, LRRN1, PKP1, SLC38A4, CDR2L, NRG3, ITPK1, PSPN, SPIN4, TRIM28, CNOT11, TCF4, TANGO6, ATP13A2, FXYD7, TBC1D13, PEX26, TRIM11, FXYD4, CACNA1I, EPN1, GYPE, PLEKHF1, MAST3, PCDHA13, AXIN1, RAD51D, ZNF628, UBE2I, SLC66A1, CHD8, WNK4, ZNF414, MLLT1, SELENOP, CABIN1, ABCB6, C19orf47, DUSP22, TBPL2, LETM1, FAM53A, HNF1A, GPS2, KLHL10, HSF1, ESRRA, STK17A, SCLT1, ANKRD45, CTXN1, ERCC8, TMEM222, LCOR, SGSM2, H1-10, OGFOD3, NAA11, LYPD6, CD320, ZNF385D, FBN2, MBLAC1, EML2, TELO2, GNPTG, CCDC166, ARHGEF2, DEPDC5, EMC10, DIABLO, ADH1B, SDF4, SOX10, NELFA, FGD6, VAMP1, GAB2, AIF1L, IRF2BPL, ZNF517, ADGB, NKAIN1, COX19, FAM234A, COQ4, MAG, ELK1, GIT1, CARM1, CCDC83, PRR7, MUC19, EBF4, BRICD5, ANOS1, CCDC24, ADRB2, ZNF746, BDP1, STK36, ZNF497, TUBGCP6, GABRD, SNAI3, MSS51, PTPRE, BICDL2, PLEKHG5, CCDC6, LRRC4B, DRD4, LMTK3, NOL9, PTPRN, ACVR1B, CACNA1D, CTSD, TIAL1, MKNK1, MIPOL1, CBL, DBNDD1, SNF8, CLDND1, MYH7B, BICC1, SF3B3, STK32B, ARHGAP28, C2orf42, WDR81, GPR27, SH2B1, TEDC1, ARLN, ABHD17C, E2F5, CATSPER1, P2RY13, MTHFR, GAMT, ASPNAT, ARHGAP1, COL11A1, INVS, PIGBOS1, DNAJC22, TJAP1, CLCN5, PNPLA5, ADCY3, UNKL, SERPINE3, ARMH3, STKLD1, FNDC10, KCNS1, FAM171A1, HNRNPL, VPS4A, HSPA2, ZC3H4, TBL3, RAD54B, GLYCTK, PTPRU, PFAS, SHROOM1, ATG2A, KIFC2, PPIP5K1, POLR2E, CHD2, ELMO3, TECTA, ZNF547, PLAC8L1, ZNF587, FAM219A, MAU2, ZNF835, TMEM109, PRKD3, HIPK4, KLC2, TAS2R19, ERVFRD-1, INTU, AKAP8, RHBDL1, PEAK1, PHRF1, DAZAP1, NCKIPSD, E2F4, GRB7, DNAAF8, ANKHD1, SUPT5H, GABBR1, TNXB, ZNF334, TBC1D10C, ANXA9, EVL, FURIN, ZNF154, USF3, SPPL2B, ENPP6, TMC1, KLHL29, HLA-DPB1, PABIR2, SNRNP70, RAB11FIP3, SULT1A3, MAGEE1, TBX21, PUS10, TARS2, LIN9, PRRC2C, NPLOC4, LSR, SMYD3, SARM1, MED25, SLC25A42, MED1, PCED1A, NF2, FAN1, BRAT1, AP3D1, C21orf58, KIAA0513, SLC6A17, JAM3, PTP4A3, SEMA3B, THAP10, PTBP3, QSOX1, TTBK1, SMG5, KDM2B, CASK, PKD1, MAD1L1, ZNF335, NPEPPS, HIRIP3, SNX8, CALHM2, ZNF536, DAB2, GRIN1, SLC43A2, OR2A7, TADA2B, LSAMP, SPOCK2, ZFP69B, CLDN7, EMILIN3, F12, DEAF1, YIPF4, OSBPL5, CEND1, CHST1, ABCG1, MAB21L1, GJC2, TUBG2, KNDC1, NACAD, TMEM161A, RNPS1, ZNF213, TANGO2, KXD1, ADAMTS13, CCER2, KDM1B, HLA-DRA, ABCB9, TKFC, SAR1B, DOHH, ZNF883, ABCB4, FUZ, LRFN4, SHANK3, CLDN11, SCIMP, CAPN15, TFCP2, PALM, SCN9A, SEPTIN11, GALM, ASPSCR1, ZC3H7B, PLEC, LRTM2, GIGYF1, PYCR3, SGPP2, BCAR1, CLPX, GTPBP2, ASAP1, PNPLA2, RAG2, ZNF285, PA2G4, NUP43, ADGRB2, FOLH1, RIBC2, FER, CRTAP, OSBPL3, D2HGDH, GTPBP3, COQ9, EDIL3, SPECC1L, MAP2K7, TIGD5, TLNRD1, SLC34A3, SIRT6, VPS33A, CFAP210, FRAT2, ATG13, MISP3, ACAP3, CDK10, HNRNPA1L2, MAPK8IP2, SLC68A1, ZNF736, SPRY3, BAG6, ZBTB47, TEKTIP1, TRPC7, AGPAT3, CRLS1, PGAP1, FLII, L3MBTL3, TTC6, GLTP, PCDHA7, TMEM144, OR1J1, ADAM15, KMT5C, MEX3D, CLDN20, KLHL26, ZNF316, ZNF687, TRIO, DLG4, H2AX, MGAT5B, PCYT2, PTP4A2, MAN2B2, TRMT61A, APOBEC4, SHCBP1, CANT1, SRD5A3, WWC2, VWA1, SLAIN1, RPTOR, TBKBP1, HDAC5, MAP6D1, SAMD14, CERS3, CD101, MYSM1, E2F1, ZNF362, PWWP3A, PGBD1, ZNF319, CLEC4M, NMNAT3, SCUBE2, TMPRSS12, TGFA, RRP15, CSNK2A2, MBD3, ZNF177, PRRC2A, NRGN, DPYSL4, EXT1, DPH1, CPNE6, FAM53B, CEP112, DAB1, TAOK2, CAPN1, EFS, SLC6A8, ATG4D, YPEL4, ZFP57, EXOSC2, FSBP, SCRIB, C2CD4D, CCDC188, NAGS, KLF13, ANKRD10, FAM171A2, FAM209A, RPS6KA4, SH2D5, SRP19, MNT, FZR1, SOX6, SPHK2, SPDL1, SLC45A4, C1QTNF9B, RAD9A, SLC26A8, DPYSL2, SNAPC2, MYADML2, CARMIL2, TBC1D8B, BAIAP3, MYBBP1A, JADE2, COL19A1, TRIM59, CMC1, MOSPD3, RAB11FIP5, TRIM41, NUMA1, C6orf62, PUM3, WDR5, AP1M1, EVI2B, MAMDC4, IRF3, PTP4A1, CLUH, GSG1L, XYLT2, EPHA10, ZNF74, SEMA4C, CCNF, RELL2, OTUD4, ULK1, ARHGAP9, HIGD1C, SLC12A9, COPG2, RAPH1, ERBB4, LIMK1, GOLGA3, KDELR1, MTURN, IMPDH1, E4F1, KLHL35, SLC12A8, CFAP157, ZNF526, CRACDL, RTN4RL2, ABHD17A, FCHO1, SPATA31A1, CEP170B, CDKN1C, TSC2, OGFR, RIPOR2, CTDP1, SORBS2, NEK7, AGRN, PCDHA9, RHBDD3, CENPB, BAHD1, LAMP1, CIC, SFMBT2, GPR37, EVI5L, ZNF888, TONSL, ZSCAN30, MMP23B, LLGL2, BRSK2, P4HA3, MBNL2, PHF20L1, DCAF15, PUS1, THAP4, CAMK2N2, TRADD, GPHRB, TBX2, NME2, LRRC36, UBXN6, UNC5B, PLEKHM2, GPN2, TP53TG5, UCP1, C5orf24, CES2, ZC3H7A, MECR, CASKIN1, RPL37, ZNF276, PHETA1, PRR14L, ACD, DYNC1LI2, EXD2, SULT1A4, PIGT, SSTR5, MRTFA, SART1, MYO18A, RUSC2, DNAAF2, PPP1R37, C6orf136, ERLN, MOGAT2, F5, NLRX1, PAPOLA, PCNX3, TMEM278, ENKUR, TTK, SLC5A3, STK32A, LRSAM1, ITPRID1, ZNHIT2, SEZ6L2, PGS1, SPNS2, AP5Z1, RALGAPA2, DHX30, PIAS4, SCAP, SLC35H1, TRABD, SORT1, MYB, KEAP1, ZDHHC9, PKP3, MTF2, ATG9A, EDNRB, TLK1, PYGO1, GALK2, MAFK, ST3GAL2, OR10A2, GDPD5, KCNIP2, DMWD, ZNF787, LONP1, FITM2, COL6A6, TRPC5OS, TPRG1, EFCAB13, RGSL1, PACS2, CSMD3, INTS6, POLR2F, C19orf25, PRMT7, PRKCD, LPAR1, FAM193B, ZNF875, KIF1A, RIMBP2, SOX5, SIGLEC6, CNP, SRGAP3, HGS, HECTD2, ACCSL, GRIK4, AZGP1, NT5DC2, PCTP, NEURL1, TFAP4, TSLIG3B, IFITM10, KHDRBS2, PBX2, EDC4, FKBP6, HCN2, SULT1C3, CCND3, VGF, HMGN1, ESR1, SCN3A, TSBP1, RSPH4A, KIAA0930, CDON, PEMT, RNF114, ZFYVE28, COPE, AP3S2, OR52W1, IQGAP2, TMEM115, NEB, CNTN3, RHPN1, PGAP3, EML6, EPN3, PRRT3, NUDT16, KLHDC7B, ADAMTSL2, KLHL21, ADAMTS5, LRRC14, ACTR1B, TRAF5, PRAP1, PELP1, GFRA4, CNTN2, PRMT3, RBM4B, ACTN4, OPA3, ZNF215, GRM8, GGA1, KLF1, IGSF10, HR, LRP1B, QTRT2, KCNJ2, MVB12B, PPP2R5B, CHKB

Column: 41598_2023_29101_MOESM5_ESM.xlsx-D-S-Unnamed_2
Caption: with depression, suicide without depression and depression without suicide, respectively (Fig. 1B; Supplementary Table **5**)  Supplementary Table 5
Genes (1595): LRFN1, DPH1, AKAP13, PYGO1, SOX6, ZNF585A, NAGS, TRH, SMIM2, NAA80, AP5B1, ABHD17A, JMJD4, P2RX6, HAUS1, RAPH1, CORO7, DYNC1LI2, LAMP2, BRAT1, ELFN2, ZDHHC9, SULT1C3, ENTPD1, TGFA, KDM4C, ABHD14A, EVI2A, ZGPAT, FANCB, HNRNPL, TSG101, PLD5, SHCBP1, ARHGAP28, SART1, RNPS1, FAM193B, ZNF598, TBPL2, PHOSPHO1, TAS2R19, PCDHA9, DMRT2, GPR171, SOX5, ING5, ASB1, REPIN1, LDB1, ZNF75D, PIGT, SLC5A12, TIGD5, MCF2L, WDR90, LARP6, TIMM29, RYR3, PEX16, ZBTB43, CLDN11, SERPINE3, SCN9A, LIN9, HS6ST1, ATG9A, DMKN, MAP6D1, RPS6KL1, NCLN, AMOTL2, TNXB, COLQ, MAMDC4, CACTIN, PEDS1, CCDC166, GAMT, ADRB2, PCYT2, POLR2E, WDR27, OPA3, PCDH15, WWC2, ABCG1, ADCY3, ZNF460, ZNF787, KDELR1, PRRT3, ZNF319, IFIT1B, RHBDD3, SFRP4, CCDC83, FOXK1, BAIAP2L2, ZNF547, FAM43B, KCNS1, CAMKK1, ABCB6, CCND3, USP20, FRAS1, KCNJ11, GTPBP2, RPL28, SMARCA4, SBF1, DAZAP2, KIAA0513, NMNAT3, DYRK1B, C11orf68, PHF20L1, STK32A, EVI5L, FER, RPTOR, MAB21L1, IRF2BP2, CHRD, INTS1, PTPRA, RRP15, FRS3, AP3S2, UNKL, ULK1, TLNRD1, CACNA1D, PAIP2B, SCN3A, ZNF746, SLIT3, PEX6, ADCY2, ABCB4, FRAT2, CCR10, ZNF629, PIGZ, SAP18, RING1, TANGO6, MTG2, IMPDH1, NOL9, LYSMD3, DEPDC5, NELFB, DBNDD1, RAG2, MAN2A2, ACD, DRD4, CERS3, MYPOP, HR, NAGPA, ASPNAT, HIRIP3, HSPA2, ACCSL, OR10A4, KIF1C, FRAT1, PARP11, CIP2A, GIGYF1, RALY, SKIC8, SETBP1, CCDC177, GFRA4, NACAD, SCN1B, CAPN5, HGD, HCFC1, INTS6, TCEA2, ZNF215, RAB3IP, FAM177A1, CHADL, TBL2, GPS2, SLC38A4, SIGLEC6, DTNBP1, ZC3H4, CSTF2, ELK1, SPCS1, KDM1B, BANK1, OR10A5, DUS3L, PANX2, SULT1C2, SMG5, SLC26A7, FAM234A, ACTN4, RHBDL1, RBM10, LHFPL4, GPR27, JAG2, RHPN1, CPNE6, BMP4, INVS, ZNF48, RSPH4A, IQGAP2, EPB41L2, ANGPTL3, ZNF112, HRH3, ZC3H7B, LDLRAP1, COL19A1, PYCR3, RUSC1, RRP1, AP3D1, AGAP2, MIB2, ATG4D, RABL6, NELFA, TRAF5, CDR2L, CEACAM21, MIER2, TONSL, SEMA6B, GALM, PIGBOS1, ZFP57, MTHFR, ZNF587, PACS2, DEGS2, CDT1, MED25, PTH1R, ALDH1L2, GIPC1, KDM4B, ANKRD10, SCAP, ASTN1, NUDT19, TMEM235, RECQL5, ASPSCR1, RMND5B, BAIAP3, UBIAD1, DMWD, PKP3, MOB1B, ZNHIT2, TIPE2, D2HGDH, TMEM144, HLA-DRA, EHMT2, NAGLU, TTYH2, ZNF579, WBP2, LRRC7, WWP2, SYMPK, PIP5K1C, ZNF709, SLC45A1, OR7A5, GNA11, SF3B3, TMEM201, PGBD1, DCLK2, MVB12B, SLC37A4, U2AF1L4, ZNF875, MKNK1, TBC1D8B, E2F4, SLC9C1, GAL3ST1, MXRA7, SPPL2B, SEPTIN8, ANKRD55, RELL2, UBXN2A, SNAPC2, KLHL21, DTX3, ZSCAN30, CSNK2A2, UNC5B, CLDN7, SHANK3, POLRMT, DLG4, MEN1, TIGD1, SOX10, H1-10, MADCAM1, PLXNB3, SGTA, FAN1, MAP7D1, COX19, PTP4A2, ZFYVE28, AP1S3, NPEPPS, RNF208, RAB11FIP5, FBXO31, ATG13, UBE2I, RER1, SHOC1, KIF22, CASKIN1, MANSC1, C19orf47, BRI3, TCOF1, CTTNBP2NL, MSRA, WDR81, CD9, SPTBN4, PELP1, DHX38, TMCO6, CDC42EP1, ADCY9, MAN2B2, NYAP2, KCNJ5, SORBS2, RNF114, RAB1B, F12, FAM222A, MRPS17, MBD5, CIAO3, QPCTL, CHST9, SNX15, HID1, SVIP, TRIM75, KCNA5, VWA7, KDM2B, REM2, TMLHE, GALNS, SLC22A25, ZBTB7A, C2CD4D, DGCR2, PKP1, STX1B, LDAF1, CANT1, MAN2C1, B3GNT5, INPP5E, THEM6, PLEKHG4, PNPLA2, TMEM218, CELF2, DPYSL2, ENOX2, SBF2, LY96, JADE2, CERCAM, GLYCTK, RNF44, AP1B1, ARHGEF17, SPATA31A6, LYPD6B, DNAAF8, LGI3, DTYMK, TPPP, CTTN, AP5Z1, JAM2, SCIMP, RIMBP2, KHDC1, ADAMTS13, EMILIN3, ANOS1, TDRD5, AKAP8, CALHM2, NDUFS7, CBL, ARHGEF4, PTPN5, ELOVL6, CDC42SE1, NFYB, ERMN, SLC22A10, ADAMTS5, ZDHHC14, FBXO27, ZNF696, MGAT5B, PCDHA13, HNF1A, MTURN, TRIM67, RRAS2, AZGP1, MTA1, IRF2BPL, ROPN1B, IL7, PUS1, AQP11, HCN2, NECTIN1, LCOR, GSK3A, SLC68A1, HADH, KLHL10, ARFRP1, ANKRD45, VPS26C, EFCAB13, SGPP2, FLACC1, CENPB, PWWP3A, TRAF3IP3, FOLH1, TECTA, PEMT, PITPNM1, ADAM15, SNRNP70, INTS15, IQCE, ANGEL1, P4HA3, PRKAR1B, PLAGL1, LRSAM1, LRFN3, SLC35E3, SLC25A22, GRM8, NARF, U2AF1, BTNL2, DCX, FRMD4A, CLPX, ANKRD40, FABP7, ABCB9, GRK6, INSM1, RFX3, TRIM28, FAAP100, ARHGAP1, SARM1, SRD5A3, HIPK4, NAF1, BIN1, ESR1, SLC27A4, MED16, DBNL, SRGAP3, GHDC, FGD6, SLC2A1, ANKRD30BL, CHPF, PPM1F, COQ9, PRAP1, BRF1, NUDT16, FUBP1, TNR, MAP3K11, WNT3, ZCCHC24, PFKL, PDE5A, MYB, PLCL1, PIGQ, TBC1D13, PLB1, SMIM7, IRS1, RAB11FIP3, TBC1D10C, TEKTIP1, TMC1, HORMAD1, NT5DC2, LRRIQ1, CDK9, SLC35E4, ZNF835, ENDOD1, NCKIPSD, ADD1, TTBK1, ZNF804B, TPM4, CFL2, TRIM11, CCDC24, SEPTIN9, COQ8A, BICC1, LETM1, KIAA2013, DLX6, ADORA1, AIF1L, SLC12A5, CHPF2, CFAP157, POLG, GABRD, LRRC14, SFR1, S1PR5, FCHO1, SLC26A8, MAP4K2, FSBP, VPS4A, TMEM115, PLPPR2, CTDSPL, BRSK1, FADD, INTU, AIMP1, WFDC1, PLP1, ANKRD13B, BTBD17, HDAC11, DCAF15, TNIP1, TMEM121, AFMID, EML4, DMD, ZNF497, SLC16A1, PTP4A3, GNB1L, PICK1, NRXN3, LAMP1, GGA1, TRMT61A, MIGA2, NEK7, THAP7, MBD1, KEAP1, PTPRU, LRP1B, HNRNPA1L3, FBXO46, REEP4, MAP2K2, DAZAP1, ITGA3, FADS6, ARMH3, MNAT1, ZNF536, ZNF177, PARS2, MGAT4C, OR2A7, RECK, COX7A1, JMJD7-PLA2G4B, QSOX1, METTL16, ENTPD7, SPNS2, PTK2B, CDCA4, EVL, CABIN1, BATF3, SOHLH2, COL9A3, PTPN2, PNMA8B, C1orf162, HECTD2, CCNE2, KIF1A, MAPK3, C2orf42, TADA2B, COXFA4L2, NUCB2, PWWP2B, MLLT1, KLHL26, GDPD5, C5orf24, PCNX3, NEK10, TPRN, SLC9A3, PTPRN, FAM53A, EDIL3, SGSM2, DPP9, GMDS, IGFBP3, CNP, HGS, TIMP2, SH2B1, ZBTB7B, CCDC141, TMPRSS7, CAMSAP3, ZNF628, GPN2, AIDA, MFSD12, ANAPC10, EXD2, MAD1L1, SULT1A3, CEND1, TSC2, FNDC10, USP17L8, AP1M1, AGPAT1, DAB2, PCBP4, DDIT3, NUMA1, MBP, RFNG, MGRN1, FAM171A1, OVCH1, TLE2, TOLLIP, HIBCH, ZC2HC1A, EID3, TEDC1, EDNRB, CTSD, GABRB1, AADAT, FAM111B, YPEL4, VASN, RGSL1, HLA-DMB, TRPC7, CAPRIN2, PGAP3, GABBR1, AK1, CDC42BPB, ASZ1, SENP3, CSK, CYGB, KLHL29, C21orf91, CHST1, ADGRL1, E2F5, ATP13A2, FLYWCH1, SNF8, R3HDM1, ZC3H7A, TP53RK, GLTP, MAL, PGS1, NOC4L, CAPN14, ACTB, HTR2B, GPHRB, SYT3, AP2A1, ERVFRD-1, KCNAB2, ZNF414, CNOT11, PTPRE, GAPT, QSOX2, FA2H, BHMT, RNH1, LMTK3, CTU1, GOLGA3, DHX30, INTS5, EML6, SPDL1, DEPTOR, CSNK1E, LRTM2, ZNF888, NRGN, RPS15, P2RY11, GRIK2, SMIM5, TBKBP1, ALDH16A1, UCP1, CTNNBIP1, EPHB6, SEMA4A, PLPP7, EML2, PLAC8L1, MUC19, PLEKHM2, VAMP1, CRLS1, ABHD17B, IGSF10, ZNF334, FAM20A, RNF166, TARS2, GCSAM, SSTR5, DPYS, SLC25A45, TRIO, GAB2, CLDND1, COPE, CLASRP, ABCA3, ZNF213, SLC12A9, TAS2R30, SPIRE2, ARL10, ENTPD8, HDAC4, FIZ1, PEX26, PIAS4, NAA11, ELL, SNX8, SLC39A13, ZFPM1, MED1, PPFIA3, MGAT3, SLC48A1, DNAAF2, LARP1B, SLC75A1, GCLM, DAAM1, TOM1, MYSM1, MPHOSPH6, CMC1, L3MBTL3, KCNIP2, DIABLO, LMTK1, DENND1B, LYVE1, SPIDR, ACHE, SLC26A11, RSU1, ABHD17C, RAD9A, TRAPPC2, MECR, ZNF285, MAP4, CHKB, PCDHA2, MRPL38, IQCJ, OR10A2, KMT5C, ADAP1, SEMA7A, GJC2, MARCHF2, MIPOL1, TFCP2, CES2, TNFRSF25, SH3GL1, DAB1, GPX3, C19orf25, OR13C9, TRIM65, HBM, ERO1B, RNF224, TMTC4, USP17L3, SLC66A1, RAD54B, RUNX1T1, TRMU, JRK, KCNH2, EMC10, UBN1, CATSPER2, EDC4, ADGRB2, PLPP2, GPR37, ANKRD65, ATG2A, YPEL1, ZNF280C, DISP1, VPS9D1, ZNF883, USF2, ITPRID1, PPP1R37, LRRC36, NOL7, OR52W1, ARFGAP1, ZNF736, TCEAL3, CIC, ZFTRAF1, PHETA1, SH2D5, KIAA1549, NOXA1, SLC25A42, TFE3, STK17A, EXOSC2, FAM209A, RNF125, CD320, TMEM229B, REEP2, PGAP1, TP53TG5, SLC6A17, AFF2, TUBA8, SMG1, CDKN1B, DUS1L, MUC15, CLPTM1, CSMD3, ACAP3, LONP1, KLC2, GPSM1, CNTN3, TRIM41, KIF2B, ZNF385D, NPLOC4, HNRNPA1, OGFOD3, BCAS1, KNDC1, DHX37, CACNA1I, RIC1, FAM219A, GLB1, ZNF282, FAM43A, LYNX1, GRIK4, GABRA2, LSAMP, TOM1L2, GGN, SLC15A2, FAIM2, CSMD1, MAP2K7, ST3GAL2, LYPD5, SFTPD, TLK1, C21orf58, MOGAT2, APEX1, NR1I3, TEX10, KCNMB2, ARSI, LRRN1, CALHM3, MNT, CDIP1, KHDRBS2, MYH7B, SMYD3, PRRC2A, DNAH17, OCEL1, CPSF4, PEAK1, CA14, HDAC5, C2orf66, ZBTB4, DUSP22, ZNF613, GTPBP3, SNAI3, PCED1A, CNTN2, NME2, SLC12A8, DNAJC22, RANBP3, SLC34A3, TELO2, BBS5, FKRP, WDR13, ANKHD1-EIF4EBP3, CASC3, RAVER2, PABPC1, TTC6, ATG4B, SLC45A4, P2RY13, ARHGEF2, GRWD1, MISP3, ITFG2, PCDHA7, GJC3, FAAH2, SHROOM1, ZNF653, FAM163B, PPP1R12C, MYBBP1A, XAB2, ARHGAP9, POU6F1, ADGB, PTP4A1, KLHDC7B, ERLIN1, ASAP1, KIFC2, NTRK3, THAP10, SPG21, ARSF, CTXN1, ENPP6, PNKD, PRR14L, ELMO3, RFXAP, KCNMA1, NISCH, VAMP2, ARLN, PDE12, PAPOLA, APOBEC4, TUBG2, TMEM278, IFITM10, HMGXB3, MEGF8, CLCN7, ZBTB47, SPRY3, PRKG1, CALY, DLST, CFAP251, SIPA1L1, GPR157, HNRNPD, CHAF1A, PDGFC, CARD16, NGEF, SULT1A4, SEPTIN11, EEF1D, POLQ, ESRRA, LLGL2, RUBCNL, RPS6KA4, CAPN1, C1QTNF9B, CLIP2, WDR5, VAC14, SPATA31A1, MYO15A, SIRT6, RBFOX3, AXIN1, RFC2, CLDN20, TRADD, CAMK2N2, COPG2, BICDL2, SCLT1, SLITRK2, MYO18A, SKIC2, CENPF, GYPA, GMEB2, SPOCK2, CLCN5, SEMA4C, H2AX, NF2, ARHGEF18, NCAPH2, CDH11, FASN, CD226, E2F3, ZNF853, SLC35E1, TAOK2, LRRFIP1, NPTX1, E4F1, ZNF799, VWA1, EBF4, CFAP299, PRMT3, CYB5R5, NUP43, REX1BD, GPR137, COG3, SLC25A23, LPL, ZNF500, RBM42, IGSF1, KLF8, WNK4, NRSN2, MEX3D, SYNJ2, DPYSL4, LRFN4, VPS33A, ITPK1, TRPC5OS, CD101, PRMT7, TAS2R50, NLRX1, NDOR1, EEF1A2, POF1B, IRF3, PRRC2C, RIPOR2, RNF169, ANGPT4, BAG6, DXO, PHLDA3, PNPLA6, MAP1S, LZTR1, NSMCE4A, TNS2, ANXA9, SCAF1, PBX2, R3HDM2, SPHK2, ADAMTS19, REEP3, ZNF324B, FBXW10B, MAST3, CCDC188, LYPD6, CDK10, POLR2F, BAG5, RTN4RL2, PFAS, CAPS, PGM2, SNX6, TENM1, SOX8, RBM4B, KIAA0930, FOXO4, NEB, SDF4, LPAR6, NHERF2, GJB1, DEAF1, TIAL1, PLEKHF1, ROPN1, MTERF4, RNF227, IRF2BP1, ASB13, GPAA1, HLA-DPB1, APC2, MAPK8IP1, CERS2, CDON, CEP170B, SLC35H1, ZDHHC20, MAF1, CCDC144A, GRHPR, CDK19, SAMD14, HMGN1, CRTAP, ERLN, TMEM161A, TBX21, ERBB4, CRACDL, WDTC1, RNF126, PALM, UBE2J2, EVI2B, FXYD6, ABHD16A, ABCA2, MBOAT7, C6orf62, PCSK5, FKBP6, MAU2, UBE2O, TBX2, DNAJB12, COASY, GNAT1, EFS, ZNF777, CASK, SLC5A3, ZNF335, ZDHHC8, SGK2, LPAR1, SIL1, TNK2, RAD51D, PLEC, GRIN1, GSG1L, RAB3D, DGKQ, UBXN6, C6orf136, KCNJ2, SELENOP, SCRIB, SPTB, NT5M, IFT27, ZNF605, TECPR1, CDKN1C, SREBF2, DPYSL3, WIF1, ACVR1B, GPR150, THAP4, NR5A2, UNC5A, MBNL2, CYP20A1, TMEM63C, PRRG2, ZNF316, ABCA8, PNPLA5, SEZ6L2, EPHA10, BDP1, ZNF276, PSPN, KCNV2, KLHL35, ZNF526, ARL2, FYB2, HIGD1C, SAMD1, LINS1, REDIC1, SLC43A2, SPECC1L, FITM2, RAB25, H2AZ2, SUPT5H, PRR18, PDGFA, TRIM59, PHLDB1, MYADML2, SLC6A8, GIT1, TSBP1, NLRC4, NTM, POU4F1, ADH1B, MAPK8IP3, ZNF512B, TMEM109, MBD3, ALAD, KLF13, MPP4, EPN3, NCDN, KCNN1, CCNF, TMC5, CMTM5, VTI1A, FAM171A2, PKD1, KRABD3, TANGO2, PHRF1, BOK, DGKZ, TMEM222, PUS10, OSBPL5, CNPY2, BRCA1, MRTFA, SLC12A2, CFAP44, SPSB4, ARMC5, SPTLC2, SCUBE2, DNASE1L1, KIAA0753, TK2, CEP83, PIM3, PDE10A, PPP3R2, PRSS37, GPHN, ZNF517, PRKD3, TMEM132E, L3HYPDH, PLLP, SAMD3, LIMK1, MCUB, MMP23B, MOSPD3, DMTN, HSF1, MACROD1, AGPAT3, CATSPER1, RIBC2, DBNDD2, UBA1, CPSF1, OR2T27, DDAH1, GCHFR, OTUD3, DHX16, PTOV1, TKFC, ZNF521, MAFK, MTF2, RHBDL3, PRKCD, RPRML, GNAI1, INCENP, CTDP1, UBE2M, TBL3, BAHD1, TTLL12, TBC1D16, PPAN, TBC1D10B, LSR, CFAP210, OTUD4, ZNF74, TMPRSS12, MPV17, CCR9, SRP19, ARHGAP39, SLAIN1, COQ4, RTL8B, SYT2, NEURL1, XYLT2, KIAA1614, AGRN, GAS2L1, ATAD3A, EGLN2, FXYD4, EPN1, PA2G4, CHGA, PPIP5K1, NXPE2, LRRC4B, LZTS2, DCBLD2, ALKBH6, B4GALNT4, GOLGA7, NKAIN1, VGF, PTPRN2, RNF31, ARHGAP18, FZR1, COL6A6, FLII, SEMA3B, MAP3K10, ITK, GRB7, FAM149A, CHD2, FBXL4, CPLX1, TCF4, TPRG1, MCM2, NRG3, ENKUR, CARMIL2, UNK, PCTP, SFMBT2, PTBP3, SNAPC4, TMEM120B, MAST1, ACTR1B, ERC1, TTK, ZNF362, MAPK8IP2, F5, FUT9, DNASE1L2, AIG1, SELENOV, SLC22A24, CCDC92B, HNRNPA1L2, FKBP8, NYAP1, ILDR2, TDRP, HEBP1, YIPF4, MAGEE1, PDE4DIP, IP6K1, PEX14, FASTK, LHPP, CBX7, ADAMTSL2, FURIN, CHST11, MSS51, ARHGEF11, MBLAC1, COL11A1, TSLIG3B, PAQR4, TOP1, E2F1, SOX15, C4orf46, CDHR5, PUM3, CPPED1, TUBGCP6, PPP2R5B, GPHRA, PSD, RPS28, ANKHD1, CHD8, TSEN54, FBN2, POMGNT1, KXD1, SLC25A39, STK32B, BHLHE40, PDE7A, TAFA5, NSD3, HEXD, KLRC4, TMEM125, KLF1, FAM20C, RALGAPA2, SNPH, CRTC1, OR2H2, CLEC4M, UCK1, CCER2, CYBC1, CCNO, CCDC6, TFAP4, SGCD, STKLD1, DOHH, PURG, OSBPL3, COG8, DDX51, ZNF687, ATP2C2, ZFP41, TBC1D24, RPL37, STK36, PIK3CD, C2CD2, ERCC8, PLGRKT, ATP13A5, LACC1, SPIN4, TRABD, ZFP69B, KLK6, WWC1, GALK2, PRR7, RAB30, SEPTIN4, BRWD3, ABCA10, FUZ, OR1J1, RUSC2, MAG, UPF1, TAGAP, TMEM54, FAM53B, BCL2L1, NT5E, SORT1, CLUH, PLGLB2, ARHGEF33, EPHA8, C1orf159, XRCC1, MTMR14, BRSK2, CELF1, GYPE, PABIR2, CEP112, IL12RB2, CAPN15, FXYD7, GNPTG, CELSR3, CARM1, MAGOH, ZNF154, RIN1, KCNJ4, JAM3, SAR1B, BRICD5, COL6A1, RHOT2, SMPD1, QTRT2, TJAP1, DIAPH2, PLEKHG5, WDR44, OPALIN, PPFIA4, OGFR, EXT1, USF3, PPIL2, BCAR1, TBC1D25
